Source: Rummagene, which extracts columns of genes from supplementary tables. Genes are given as human symbols even where the study used another organism, and not in the table's order.

Genes (6): XRCC1 MRE11 APEX1 FANCC BRIP1 RAD51B
Column: jgo-35-e55-s001.xls-jgo-35-e55-s001-Table_S1_Genes_assayed_in_HRD_panel

Genes (6): ARID1A CDC25A RAD51C MSH2 XRCC2 FANCD2
Column: jgo-35-e55-s001.xls-jgo-35-e55-s001-Unnamed_1

Genes (5): MSH6 RAD51D FANCE CDC25B ATM
Column: jgo-35-e55-s001.xls-jgo-35-e55-s001-Unnamed_2

Genes (5): ATR NBN FANCF CDK12 RFWD3
Column: jgo-35-e55-s001.xls-jgo-35-e55-s001-Unnamed_3

Genes (5): ATRX RNF43 CHEK1 FANCG PALB2
Column: jgo-35-e55-s001.xls-jgo-35-e55-s001-Unnamed_4

Genes (5): SLX4 PARP1 FANCL CHEK2 BAP1
Column: jgo-35-e55-s001.xls-jgo-35-e55-s001-Unnamed_5

Genes (5): ERCC1 PMS2 KMT2D BARD1 TGFBR2
Column: jgo-35-e55-s001.xls-jgo-35-e55-s001-Unnamed_6

Genes (5): PTEN TP53 ERCC4 MAD2L2 BLM
Column: jgo-35-e55-s001.xls-jgo-35-e55-s001-Unnamed_7

Genes (5): ABRAXAS1 BRCA1 MGMT RAD50 UBE2T
Column: jgo-35-e55-s001.xls-jgo-35-e55-s001-Unnamed_8

Genes (5): BRCA2 RAD51 FANCA MLH1 WRN
Column: jgo-35-e55-s001.xls-jgo-35-e55-s001-Unnamed_9

Paper: PMC11262903
